Source: Rummagene, which extracts columns of genes from supplementary tables. Genes are given as human symbols even where the study used another organism, and not in the table's order.

Genes (20): TOP2A, SAP30, IL18RAP, ADAMTS2, ALOX15B, SAMSN1, ANKRD22, IL1R2, CKAP2L, VSIG4, MT1E, TLR5, HMGB2, CD163, UPP1, CD177, IRAK3, KCNE1, AIM2, FKBP5
Column: 262_2025_4033_MOESM2_ESM.docx-0-Top_differentially_expressed_genes_between_TOL_vs_BC_TOL_vs_AC

Genes (16): PAPPA, H2AC19, CSH2, ASPH, ALDOB, CGA, CYP4A11, APOC3, SERPINC1, APOA1, CSH1, GC, FGA, APOH, FABP1, RBP4
Column: 262_2025_4033_MOESM5_ESM.xlsx-steroids-egid

Genes (19): CSH1, FGA, ALDOB, APOH, CSH2, H2AC19, GC, RBP4, APOC3, CGA, SERPINC1, PAPPA, FABP1, ASPH, CYP4A11, EGFL8, BAG6, APOA1, RPS9
Column: 262_2025_4033_MOESM5_ESM.xlsx-steroids-Gene_symbol

Genes (11): IL4, PRRT2, PPARG, PRDM1, CSF3, AGT, SP1, NR3C1, IL20, LEP, HNF1A
Column: 262_2025_4033_MOESM5_ESM.xlsx-steroids-Unnamed_8

Genes (1250): WNT3A, DDB1, SH2D1A, CLCN5, NRG1, EGF, MRTFB, MEF2C, OSM, PSEN1, PPARGC1B, NR2F2, KAT6A, IFRD1, TOX, SAA2, CREB3L3, HRH3, BCOR, AMH, RCE1, TLR7, NMU, STING1, TGFB2, NAE1, SELP, IRF1, ASGR1, ADORA2B, STAT2, TNFSF11, EP300, PTGER4, CDK9, MITF, PIK3CG, RELB, SOAT1, PRKACB, MRPS5, DDX25, LEPR, NKX6-1, CHST11, LRP1B, NOLC1, SIX2, KLF6, FOXO4, STRIP2, SMOC2, METTL21C, NFKB1, MLX, MDM4, TRAPPC1, GPER1, TET2, TIAM1, NR0B2, TSLP, FZD6, IL22, SALL4, TGFB1I1, LCP2, VASN, PIM2, CLEC10A, WWTR1, TBX3, MLXIPL, ERBB3, EZH2, SAR1A, TGFB1, IL10RA, EBI3, EP400, DCAF1, MECOM, OGDH, RARRES2, TLE1, SPEN, GYS2, PIAS4, JUN, RELA, NPAS2, PTGES2, CTLA4, CD4, CSF1R, IL5, BCL3, TRIM38, AGER, VIPAS39, CGAS, TRPV4, NFE2, TXLNG, TXNIP, ILF3, RXRG, MEN1, PGR, VIP, JUNB, KRT19, NDRG3, HDAC10, KDM3B, MSTN, ALDH1A2, BHMT, TAFAZZIN, UCP2, PSME3, MDM2, NFIB, ACVR2A, SPRYD7, ZC3H18, BMAL2, YAP1, PSMB10, SLC7A5, TRAIP, APOE, CXCL8, SCAP, CYP4A11, EWSR1, RIGI, USF1, APOA1, SOX9, ZC3H11A, INSR, SULF2, IKZF1, MED7, TNFAIP8, APPL2, RICTOR, LARP1, BID, ELF4, SEC23A, MAPK3, FOXO1, TBX21, CREBZF, G6PD, RABL6, NOX1, HNRNPA2B1, ROR1, FOXP3, MAPT, TRADD, SLC5A8, EIF6, SREBF2, MKNK1, SERPINB7, RAB7A, ABCB4, VHL, IRF8, NEDD8, KMT2D, APBB3, ZAP70, INPP5D, KAT5, KPNB1, ZNF184, CX3CR1, CDK5R1, DSCAM, RCAN1, SGPL1, NR5A1, SOX17, NFKB2, ECI1, DHX9, TRIM26, MKKS, NCOA2, THRA, ZBTB32, SFRP1, NPC1, SIRT7, RC3H1, ERBB4, DDX3X, MAP2K3, HAVCR2, RCN3, CITED2, GNB1, FLT3LG, ERN1, KITLG, KDM8, ARNT, NEDD9, CBFB, SMARCA4, RGS1, CMTM3, SASH1, EPAS1, TFDP1, BHLHE40, MAS1, IL32, HIF1A, USP22, RAD51, SULT1E1, ZBED6, BEX2, CTCF, RBM5, ZNF217, IDH2, TCF3, C5, ZDHHC6, LDLR, E2F3, MAPK14, IL1B, AXL, GLI2, RBL1, IL2RG, EPSTI1, CLU, ANGPTL4, ATG7, ADAM10, AGT, CENPN, EFNA2, SHBG, SMPD1, USP19, HSPA1A, IL6, PRKCZ, SIN3B, TRIM24, GAST, KDM4C, KDM5B, ATF4, SOST, HFE, IRF7, ETV3, GSK3B, CCND1, INSIG2, EIF4G1, SOD1, KCNH6, IKBKG, BTNL2, ITK, UGT2B15, BMPR1A, VDR, SMARCB1, ELAVL1, BTK, EIF2S1, COL4A3, PEX5, LIPA, ENHO, BNIP3L, MTA1, BIN1, TLR4, RASSF1, CD40LG, IFI16, ARID3B, TNFRSF8, LRP1, SCGB1A1, MORF4L2, TNFAIP3, TG, CDKN2A, F13B, MED13, NFE2L1, DDIT4, CARD10, PIK3R2, NFE2L2, BLNK, TFF2, MAP3K8, SMC3, SKIC2, REV1, HNF4A, GNAS, IL24, NTRK2, MRTFA, ACTB, ITGB5, CNOT12, EIF4EBP2, SGPP2, INHA, SLC40A1, LDB1, CLEC11A, PLAU, TENM1, PDX1, FOS, SMAD4, ANLN, FAS, S100A8, CNR1, CLEC4A, MBD2, LILRB3, FAT1, SERPINF1, FSHB, HOXA10, VASP, SRD5A2, MTOR, DOCK8, CAB39L, CREB1, ZNF106, CBX5, PRDX1, TWIST1, PRKAG3, ABCG1, ELP2, STAR, NR3C1, MAPKAPK2, IGF2BP3, DDX5, SEMA4D, SQSTM1, STAMBPL1, HAPLN1, C1QL1, CBL, SLC30A7, WSB1, PTPRT, WT1, CIITA, STAT3, IL1RN, RARA, TNFSF13, CERK, ARID1A, SOX2, PKM, LPIN1, NR0B1, IRF9, CD58, HIBCH, KMT5B, HES1, LTA, CXCR4, RET, KLHL21, CASR, STX3, BAX, SIRT1, ELANE, ZNF277, OPA1, JAG2, GPX1, BRD4, TNIP1, ZC3H12C, PTGS2, SMARCA2, ZNF536, BCAP31, PTEN, PRRT2, PTBP1, UBAP1, MIEF2, TPH1, CD44, WNT5A, ACOX1, CD28, IRGM, SENP1, FAM117B, VIM, TGM2, SAR1B, RGS4, HNF1B, MSGN1, TIMP1, JAK3, FOXC2, SPTLC2, CCNE1, CYP27B1, ITGB1, AGTRAP, NRAS, CCN5, TP63, GFI1, MRC1, C5AR1, MEF2D, BMPR2, SETDB1, ESRRA, PRKCA, HNF1A, PRDM2, TNF, MAP2K1, MUC1, MYO6, MALT1, ANXA2, HMGB2, CEBPE, IL12A, CFTR, NFYC, BIRC2, IKZF3, HELLS, UBE2I, NOS2, DUSP1, TLE3, COPS5, XBP1, EGFL7, MPP3, IPMK, PDPK1, IL27, PLOD1, ROBO4, GH1, PPARGC1A, PPARG, NCOR1, IKBKE, PTGS1, ADAMTS12, GDNF, CLUH, COL1A2, SUMO2, TRIB3, TFEB, MXD1, FEZF1, YY1, NR1I2, GAS7, RNASEH2A, PIK3R1, POU2F2, NFAT5, CUL3, SERPINB2, CASP3, TRIM37, FADD, CD3E, TNFSF4, TP53RK, EGFR, EGR3, PROS1, PRPF8, BCL2L1, OGN, HDAC2, FOXM1, ZMPSTE24, HIPK2, IZUMO1R, ESRRG, INS, YBX3, WBP2, SRF, KAT2B, HSF1, DR1, NR5A2, TXNDC17, ASCL1, DUSP10, ERCC2, EBF4, FAM120A, TRAF3, AAMDC, CASP6, MSX1, NELFCD, CSNK2A1, DPH5, FMR1, F3, IRF3, PROC, NTRK1, DPY30, ADAR, IGSF1, SAMD8, KCNJ10, CNTF, ATM, WTAP, RBPJ, NR4A1, NR1H3, HUWE1, CREM, UBE2O, SETD2, VCAN, ITPR2, LYN, PTGER2, SIRT6, PRKCD, P2RX1, MYCN, INSL5, ETS1, DHCR24, TSPO, HEMK2, CETP, L2HGDH, IFNAR1, TREX1, CAV1, VEGFA, PRKCB, IL36G, ADIPOR1, SMAD9, INTS13, DACH1, TLR3, EHF, RPS15, GON4L, TNFRSF9, KDM1A, IL17RA, UQCC3, TFE3, PLAT, C3, PRKCI, TXN, USP4, IL18, ACACB, CA9, NLRP3, POU2AF1, IL12B, RHO, MFGE8, MTDH, ILK, ZIC2, QKI, RORA, CPT1B, SIGLEC8, GNRHR, POU5F1, RPL18, NELFA, IL25, SNAI1, PRKAA2, ACSL4, PIM1, PML, SCARB1, LY6K, CDKN1A, BRCA1, MAGI1, FBXL6, JAK1, BARX1, STAT1, SOX10, XDH, HGF, METTL3, FOXA1, ERG, CFB, FOXA2, HTRA1, GCG, ADCYAP1, FBXO31, APP, ID3, TGFBR2, KLK4, NGF, PRKAA1, E2F5, BANF1, LMO2, CKAP2L, NAP1L1, NEUROG3, TINCR, GAA, CDKN2B, ZMYND8, PNPLA1, ADORA2A, ADAM17, SAA1, PRSS8, PRDM1, TFAP2A, STAT6, SLC15A4, ATF7, LHX2, CLPB, RPSA, RXRB, ICOS, LMNB1, TCF7L2, IGF1R, ARL4D, PAX6, ARID2, PELP1, KDM4B, KLF15, SP1, EPO, NFIA, CEBPA, CISH, KDM3A, GADD45A, ETV6, HSPB8, REL, IFNA1, SMARCAL1, MYD88, PPARA, GDF9, SHC1, PRL, AP2S1, CHI3L1, AQP1, TRPS1, CSF2, CDK8, ATF3, IRF6, IFNB1, ITGB3, GATA4, TXNDC5, EGLN2, ADRB2, LDHB, CAT, SAMSN1, TAB1, TMEM119, KLF3, MAT1A, FBXW7, PITHD1, PPP1CB, H2AZ1, CSF1, IFNL3, EIF2AK4, PTPRJ, TNFSF13B, TNFRSF1A, FGF7, GPR55, LIN28B, SLPI, EGLN3, AGRP, IGBP1, FUBP1, BSG, IRF5, IL15, EPHA2, TRAF1, MDK, GATAD2A, ELAC2, MYB, PIAS1, TOB1, CDK5, CHD8, CD38, GAB2, DDX21, NLRX1, CHUK, TRAP1, CTNNB1, COXFA4, SUMO3, TNFRSF21, PRKN, TNFSF12, SKP2, DNMT3A, TYK2, CERS5, KAT2A, RRM2, TLR9, UHRF1, STX18, IFNG, ETV7, PTCH1, SYK, IL6R, GFI1B, RGS18, MAPK1, PHACTR1, KMT2B, GATA1, NPC2, RXRA, IL13, S100A6, INSIG1, IL4R, SNCA, HAVCR1, PPARD, DDIT3, HYAL1, PDGFB, RGS2, EBF1, HBEGF, ACOD1, FCGR2A, CRH, HOXB4, FLI1, MRGPRX3, NAMPT, ITGAV, TGFA, CHLSN, MBOAT7, USP18, ACKR2, EIF2AK2, PTPN1, LY6E, E2F2, STAG2, AREG, NFKBIA, PSPH, SENP3, USP47, ELOVL3, TFAM, SPRY2, PPP3CC, KLF4, MYL2, HTT, GRIN1, HMG20A, IL27RA, SPP1, TNR, THRB, CD14, SERPINA1, WNT4, TCF12, PRELP, NOTCH1, PLA2R1, STAT4, GSK3A, UBN1, TIPE1, PEA15, STK11, JAK2, CDC20, NCOR2, TRIM31, MAPK7, BDNF, FABP4, TREM1, ABL1, PRMT5, USP14, PRODH, NR1H4, AIM2, ANXA6, SLC12A3, LEP, POU5F2, EEF1A1, EPRS1, CASP4, ZC3H12A, GUCY1B1, SP3, GNA14, NEUROG1, ERBB2, ZFP36L2, HDAC9, IGF2BP1, PRR11, APOB, TRIM28, NGFR, SUPT20H, USP39, IFNL1, DBP, CD40, GPR15LG, RBL2, PLAUR, AHR, PIGA, EGR2, IFNA2, ALDH2, NOD2, NPY, ASH1L, CRP, MYBL2, CEBPD, IDO1, CTSG, IFNAR2, RB1, LEF1, PNPT1, TSC22D3, CAND1, ATP7B, FBXO5, SOCS1, CDKN1B, TEAD4, CCL5, MNT, SLC2A3, ZBTB16, FGF2, IL6ST, HSPB1, TOPBP1, PTMA, EHMT1, DSCAML1, IRF4, GPS2, RNF40, SLC4A1, ZC3H13, UBQLN2, FAM3B, ARHGAP31, APOC1, CTDSPL2, OR10J5, NR1D1, TREM2, NOG, GSTM5, CDK19, ABRAXAS2, STUB1, ABCA1, OVOL2, S100A4, HDAC5, BCL6, HINFP, FECH, CDHR1, IFNGR1, ZFP36, MECP2, FLCN, UBR5, IL3, SHH, NFU1, NELFE, PAK2, LIPE, PPP2CA, ELL2, RFX1, POU2F1, CFAP45, IRF2BP2, IL2, HMOX1, MAP3K14, DYRK1B, CSNK1E, XYLT2, E2F1, TLX1, CX3CL1, RIPK1, SIX1, ALOX15B, TCF4, ZBTB10, STAT5A, KDM6A, GTF2IRD1, IL4, MAVS, SIAH1, IL18R1, FOXO3, SPNS2, CXCL12, CUL4B, CREBBP, DICER1, E2F4, TCF20, CRTC1, PALMD, E2F7, SFN, GPD1, FBXO42, IL33, GATA3, MYC, FGF10, CCAR2, TBX2, SERPINE1, PLK1, IL21, MIA, CALCA, TWF1, LIN28A, SSTR2, F2, AR, ZHX2, MED1, CSF3, CERS6, DLL4, SMARCA5, CD5, NCSTN, DYRK1A, ANGPT2, CTBP2, SREBF1, LILRB2, LAMP2, APC, AKT1, THPO, FURIN, MERTK, ATIC, JUND, TSC2, GAPDH, NFATC2, TASL, PRMT1, CCR2, MYO1B, GNAQ, SPTBN1, PXDN, ESR2, PDCD1, PRKCE, RBBP4, BACH2, SOCS3, FGF8, DNMT1, TP53, KLF2, ID2, HIVEP1, IRAK3, PCLAF, HMGB1, GPR174, NUPR1, GATA2, MAX, ASF1A, RYK, LLGL2, CARM1, MAPK9, IL10, ADIPOQ, ZNF768, GLI1, LIF, DEPDC1, TFAP2C, RNASEH2B, TICAM1, RUNX1, AKT2, ABCG2, NR1I3, FHIT, RHEB, RECK, PPOX, FOSL1, MAPK8, MAP2K5, IL7, IL20, SATB1, NRF1, UXT, AIRE, SIGIRR, MEOX2, SOX4, FN1, TNFSF10, FAAH, RETN, AKAP13, ADAM12, HRAS, TSC1, TOR1AIP1, E2F6, ACTL6A, NKX2-3, SYVN1, GLI3, NFYA, SPZ1, SPI1, CYP2E1, IL17A, IGF1, LYL1, TAL1, SMAD7, PMP22, MGLL, MYOD1, EIF4E, PIWIL4, TOP2B, CCL20, CEBPB, MAP2K7, COL18A1, RARB, TNFRSF1B, PTH, HSD11B1, PRKAR2B, BMP1, PLCG2, RRAS2, ID1, IFNA4, NR3C2, TRG, SCD, BMP6, BRD2, IL1A, RAB2A, NFIC, DYNC1H1, LPCAT3, ALOX5, MIF, SETD7, RNF187, SUPT5H, FOXC1, DAXX, NSUN6, TBP, SP110, KRAS, ELK1, PARP1, TEAD1, IRF2, NDUFA13, SMAD3, CUX1, TOLLIP, VANGL1, SAFB, KLF5, HDAC1, ERF, LIN9, GAS6, TRAF2, DDI2, IDH1, WAC, TASP1, NDN, CHEK1, IKBKB, CCL2, GATA6, ARRB1, POLR2M, USP8, HDAC3, RORC, TMSB4X, S100A9, RIPK2, CDK6, FCGR2B, CYP19A1, RASSF5, LGR4, EIF2AK3, TP73, PCBP3, ACSS2, CD177, KLF10, COMMD1, ZNF202, RPTOR, RAF1, ORAI1, AKR1C3, CSNK1G1, NCOA3, DMTF1, KEAP1, TLR2, GSDMD, NRP1, SNAP23, GPR151, CDK2, NONO, GRM3, PIK3C3, EFNA1, PBRM1, JAG1, MC4R, C1QA, GHRL, SPRED2, CARD9, TMEM106C, CASP8, PPRC1, EGR1, GSTO1, TFRC, ESR1, PTGER3, PDK1, ZFP91
Column: 262_2025_4033_MOESM6_ESM.xlsx-upstream_zscore-Unnamed_0

Genes (1908): LTBR, DLL1, L2HGDH, NRF1, SMC1A, DHCR24, HAPLN1, TENM1, JADE2, CCR3, RXRB, SMAD7, STK11, HNF1A, NELFB, DLX4, CYP26A1, NFASC, RNASEH1, JUNB, TSPO, GJA8, TAFAZZIN, EYA2, CDKN2B, CTLA4, LY6K, STAR, NR1I2, ABCG1, ASF1A, RICTOR, ARID1B, MAT2A, CAST, CSF3, MDM4, MCAT, SRF, RPL18, ARID2, MKKS, NCOA2, ETS1, CD177, RGS2, TRPV1, TAL1, HELLS, FLT3LG, AGT, DYRK1A, POLR2A, PKNOX2, EPSTI1, TBC1D1, STING1, ZNF366, LGR5, JAG2, CELA2A, CERS3, FLNA, PRKCI, SPHK2, OXT, DYSF, CHST11, NR2F1, ADIPOQ, MSI1, NUMBL, ELOVL2, STX18, ACOT8, TFF2, MTOR, TFAP4, MEN1, IFNGR1, SLC30A7, STK40, EFNB2, FLI1, TRAF3, IL21, BLVRA, HDAC1, HSD11B2, PRL, CD44, POU5F1, PELP1, CTDSPL2, CDCA4, ZFP36, PRDX1, H1-10, STK3, TUBB1, BUD23, SRD5A1, CCN5, ATN1, NEUROG1, ANXA6, STRIP2, BRD2, MAP3K8, UBN1, PHF10, TGFB1I1, KLF2, CDKN1B, CMKLR1, LPAR1, TRAP1, DR1, HMG20A, FA2H, SAFB, CAV1, MRGPRX3, IL18R1, LDLR, PHF6, MEOX2, PRKAR2B, PGR, CSTB, CCL20, PLTP, TTC39B, SHBG, TAF1C, RUVBL1, ARNT, UBR2, NEIL2, ACSL1, CIDEC, HUWE1, HNRNPAB, TNFAIP8, MITF, UBE2I, CHEK1, ATP1A1, GPX1, FBXO31, PRKCE, FOXP3, TNFAIP6, ATP6V0A2, GSTP1, ABCA1, ERBB3, SP2, PRKAA2, SP110, NFKBIA, FOXK1, XRCC5, NFATC3, MAP3K5, GH1, CLCN5, GPER1, BMP6, ADRA1A, RAD9A, UBR1, MLXIPL, TUG1, SGMS2, NLRC5, NKX6-1, ZBTB33, NDP, DSCAM, PLA2G2D, SALL4, CD40LG, DHX9, IL27, PIM1, LAMA2, MDGA2, NPC1L1, CYP7A1, MYD88, KLF4, SENP1, THPO, ERVW-1, PDLIM7, AMELY, UBE3D, ZNF148, CARD9, ADAM17, ZNF217, RFX1, AMH, NOD2, IRF8, HBB, ITGA4, ADRA1D, COXFA4, G6PD, LMO2, INSIG2, TSC1, ADRB2, LAMP2, SEL1L, IL2, ALDH1A2, IL32, STX12, GSTM5, SPRYD7, IL17RD, RNF40, SMPD1, CHI3L1, DSCAML1, CDHR1, SPOP, ILF3, IFNB1, IGFBP7, ATR, EIF4EBP2, TFRC, GTF2B, SPTBN2, SATB2, LILRB3, CREM, PPP3CC, MSGN1, CBFA2T3, TLE6, CSNK1G1, AIMP2, RTKN, PPARGC1B, BHLHE40, FOXP1, VIPAS39, KLF5, NCKAP1L, CFAP45, EIF2AK2, IL17A, MAPK3, CMTM6, HP, HOXA11, NOLC1, LDHB, IL15, FZD10, SOCS3, CA4, TRIM24, HSD17B4, ITSN2, LRRC8C, PROC, SKIC2, SELP, CYP26B1, SIN3B, PRDM2, INS, AGRP, VIP, GNB2, PIAS1, SOX17, JMY, SART1, PTEN, LY6E, GNA14, FKBP5, DDX21, BRD4, CD46, SPRED1, KCNH6, CTSG, EHHADH, EIF2AK3, HOXD8, APOA1, SHH, IL6R, DDB1, STAT1, SPATA2, SOX8, SPI1, MED7, CD69, POU2F2, KMT2B, NLRP1, BRCC3, PIWIL4, S100A6, CHCHD10, PRDM1, TLR2, HDAC10, NSD3, CYLD, UBR5, YAP1, RAB2A, ADAR, CCR5, PXDN, PPOX, URI1, GATAD2B, GLI1, ADIPOR1, COPS2, CYP19A1, EBF1, DRAP1, E2F2, CSNK1E, CDC20, UGT2B15, IRF2BP2, ARF6, CYGB, ABCB4, RANBP10, SOCS1, RRAD, HIBCH, NFE2L3, KAT6A, MYO6, NFYA, INSR, CDK1, CUX1, PRKAA1, POU5F2, IHH, ATP6V1B1, KDM4B, EWSR1, MAPK9, CTBP2, AXL, PEA15, SCD, IL25, NRP1, IL38, IGBP1, ZFPM1, KCNJ10, IPMK, APBB3, F3, CPB1, ABL1, CXCL12, CNR1, MYCN, CTCF, RPTOR, TBX2, FGF19, FECH, HSPA1A, RHO, EGR1, CRP, MNT, TTK, ELF4, TIPE1, IRF7, STAG2, TNR, SKP2, TICAM1, MTA2, WSB1, SIAH2, C5AR1, IL7R, APP, ARPC1B, HR, PNISR, PDE3B, VLDLR, STAT2, FOXA1, GUCY1B1, SLC2A3, COL1A2, JUND, ACVR2A, COMMD1, ZBTB16, ZIC2, FMO3, STK35, FOXO4, LCAT, PIAS4, AKAP13, MAGI1, PLK1, KLF10, SLC4A1, TCF20, TIAM1, GAB2, S1PR4, TYK2, KCTD10, IL27RA, PBX1, CA9, GSK3B, NEDD9, NFE2L2, PARP2, OBP2B, CUL4B, RABL6, CD28, MTA1, RFX7, EDIL3, NFIL3, CEBPA, LPAR3, EP400, AP2S1, RNF187, KLHL21, VANGL2, MSN, PPM1B, MAVS, IFNLR1, CPT1B, USP39, TFAP2A, TLE1, RYR3, EXO1, GPR55, NFKBIZ, ELANE, IKBKB, CEBPE, CCDC8, DDX4, TNFRSF1A, STRN, CNTF, APOA2, PPARD, STAT3, CD36, NRG4, SLC39A9, ERN1, MERTK, CPT1C, SIN3A, NF1, MBOAT7, PTH, MME, CDK5R1, TOPBP1, SOX4, CRHBP, OGN, IGSF1, EPHA2, TNF, LIF, BCL2L1, MRTFA, NELFCD, ROBO4, IL6ST, ERBB4, FBXO22, AGTRAP, ETV7, UQCC3, TNFRSF1B, OTUB1, HEMK2, COL6A1, TNIP1, IL6, SPRY2, COQ7, MTDH, MLH1, CREG1, BMP1, TWIST1, ESR1, NUCLEOLIN, NPSR1, RGS18, IL31, CASP4, CCR2, SIGLEC8, PRCP, MEDAG, HNF4A, CCAR2, LY9, LAIR1, ELK1, PPP3CA, SHC1, NEUROG3, FZD2, ACSL4, FLCN, PPARGC1A, PPRC1, INSL5, FBXO5, IGF2BP3, CD3E, KLK4, RET, PIN1, LIN28A, TCF7, FOXO1, NCOR1, RARA, RUBCN, LNX2, PGF, SAA1, IGFBP5, GPS2, SIX2, ATF7, WWTR1, PBRM1, TFCP2, SLC25A13, MYL2, SLC2A4, GAS6, DSPP, CCDC3, DAXX, TXLNG, HIVEP1, REL, RC3H1, PYCARD, CSF1R, PRKCZ, WAC, VEGFA, RBPJ, HNF4G, SATB1, RGS1, IRF2, KLF8, SHARPIN, HFE, RYK, MORF4L2, GDF9, MSH3, PTPRJ, PIK3C3, JAK3, GRP, IFRD1, SNX5, NOG, IQCB1, SNW1, KDM8, TRIM14, SDHB, SELENOS, ETV3, TAF4B, VPS54, FMR1, CYP2E1, ITGB5, NLRP3, DDI2, CLEC10A, BZW2, EIF4B, MAPK14, PRR11, KCNMA1, SNRK, RORC, MECP2, MDM2, ID1, TMEM184A, CCPG1, PAK2, SOD1, CCND3, MYB, NCOA6, UGT2B17, SDC3, DDX5, PTGES2, SAT1, BBC3, THRSP, GFI1B, WNT4, ID3, PTGS1, GNB1, DDX17, PRPF8, RGS16, SUMO2, NUPR1, ID4, MLX, EFNA1, CAB39L, CCDC196, CD1B, TXNDC5, HOXA5, THBS2, ALKBH1, F2RL3, PKM, XDH, CCN3, NUDT21, ADRM1, EIF3M, EIF2AK4, GATA2, IDH3B, NELFA, MAPK7, STUB1, TRIM2, SIX1, AGTR2, NKX2-3, NR3C1, PLOD1, METTL21C, MAP2K6, NPAS2, TNRC18, STK25, LIPG, FGF8, BCR, GAST, NMU, IL20, PLAT, IL21R, IKBKE, FCGR2A, MYBL1, FN1, TCF7L2, SACK1A, ZBTB32, ABCG2, TSLP, PNPT1, PCYT2, HCFC1, WNT5A, H2AZ1, FSTL1, CD83, ATF2, FABP1, CYB5R4, THRA, MBD2, RRP1B, CX3CL1, HOXA10, OXTR, MIF, USP22, BCOR, IGF2BP1, RBM5, CLEC4A, BSG, LAS1L, TFAP2D, PIGA, FLT3, PARVA, TP53, ZBTB10, TASL, MXD1, TLR4, USP1, SOX9, FOS, STAT4, RIOX1, CCL2, TBX3, HES1, SH2D1A, ARRB1, NDRG3, PLIN5, RAX, F2RL1, ERG, PDGFB, NFIA, AGPAT2, APBB1, LHX3, BUB1B, TNFAIP3, TMSB4X, ELL2, BCKDK, TOLLIP, HSD11B1, CEBPD, TOB1, PDX1, AGER, MED21, HTR2A, SYK, INPP5D, PDK1, KMT2D, LAMA5, ATG7, DPH5, SP1, GATA6, THRB, PCSK9, BACH2, ERF, FOXC1, LILRB2, MEF2A, ABCB6, HBP1, HNF1B, KDM3B, COPS5, SPRED2, PIK3R2, ACTL6A, TRADD, SULF2, BCL3, GFI1, BIN1, GCKR, CITED2, GAS7, GNAQ, MYOD1, MAP2K1, MPV17L, TFAP2C, BAG1, BIRC2, CALCA, ANLN, PSEN1, SMAD3, FGFR3, SERPINB7, MPL, APOA4, TRAIP, TAF6, DHRS9, PNPLA1, FOXF1, EBI3, CD4, IFNA2, CR1, ZEB1, CDK5, KDM5B, ALOX15B, EHMT1, STAT6, CREB1, ACAT2, UBE2C, EGR3, MAPK8IP1, RIPK2, TRAK2, DNMT3A, RUVBL2, SETDB1, NUB1, F2, DUSP10, SREBF1, ZC4H2, EIF6, SFTPA1, TWF1, CCNC, CDK2, SAMSN1, SLC17A6, SELENOI, DDIT3, MAPK8, IL24, SPEN, EGLN3, HAVCR1, GPR174, MACROD1, PRAME, GTF2IRD1, NTRK1, ARHGAP31, CD5, MAFA, IFNAR2, GNA15, TIAL1, MRPS5, UXT, PRODH, SMARCB1, CFTR, HSPB1, CARD10, TBX15, MUC1, NOTCH1, TGFB2, VDR, KLF3, LYN, CAT, TFDP1, VASP, ANXA2, PDCD1, AVP, USP4, TRAF1, AFP, EHF, SLC16A3, IGF1, NODAL, RBP3, IZUMO1R, LPIN1, IL22, LMO1, CCNE1, TASP1, PRELP, TMEM119, FBXO11, PPDPF, FUS, STAT5A, CENPN, FAS, DIO2, LTA, NCSTN, VEGFD, KLK5, CSF2, SLC40A1, RND2, TFAM, SLC15A4, NELFE, ZC3H13, HOXB4, FOXA2, KDR, CCND1, ECI1, CRHR2, TRG, CDK19, APPL2, CPSF3, PALMD, BARX1, EGLN2, AKT2, GJA1, ANO1, HBEGF, MFGE8, IRAK3, BANF1, SEMA4D, APOC1, HTR2C, E2F1, FLT4, WNT3A, SPNS2, FOXC2, CD58, IGF2, IQGAP2, TNFSF11, DEPDC1, AGO1, AREG, EDA, PKNOX1, RXRA, GHRL, NDUFA13, CBX3, PEBP4, DBI, SETD2, TKT, FADS2, ADORA2A, NF2, MAPK1, ITGB3, EIF2S1, CLK3, CREBZF, STAMBPL1, IL18, GPR151, PDGFRA, SNCA, TLN1, TIFA, IL13RA2, MTBP, IL36A, SMC3, CERS6, NFYB, FYN, MPP3, FAM117B, SLC9A3, MAP2K2, GALNS, GCG, BRCA1, BMAL2, MEF2D, RETN, ADRA1B, NKX3-1, ZYX, ZNF521, DDX3X, THOC1, SMAD9, CTSB, PCM1, TAB1, HSF1, TAF1B, PAIP1, BAX, E2F3, USP14, PPARG, PTMA, DACH1, MAT1A, ATP7B, RORA, ATM, HOXB9, MKNK1, VCP, HMGB1, TBP, PROCR, OVOL2, AURKB, DNMT1, CHCHD5, PLAU, PSMB10, ZDHHC6, OTP, SAR1A, AIRE, TCF4, ARL6IP5, CAMKK2, RCE1, JUN, CGAS, PML, HMGB2, HTRA1, LPL, LGR4, ZNF350, WDFY2, CYP4A11, LIN9, EN1, TOR1AIP1, COX4I1, PDPK1, BCAP31, NEDD8, PRKACB, PRKCB, ARID4A, SRY, TAB2, MEF2C, DOT1L, TNFSF13, MAX, AQP1, HDAC3, ALOX5, SPP1, PTPRT, ZNF433, POU2AF1, MSX1, ETV6, MECOM, SOX10, PTGER3, TG, STK24, ZFP36L2, FOXM1, CERS5, CASP6, RARB, WTAP, ELP2, FASN, SQSTM1, NEK10, FOXO3, KMT5B, IFNL3, MRC1, BHLHA15, NR1H4, SNAI1, FGF2, PIM2, VCAN, MRTFB, TP53RK, HOXA4, CDK4, LEP, BDNF, NGFR, ABRAXAS2, INSIG1, ENDOG, CREB3L1, FABP3, MAPKAPK2, NR4A1, BHMT, ZNF184, E2F4, TREM1, MYBL2, ULK3, TREM2, IL36G, RNF180, RYR1, HDAC5, FAM3B, HRH3, LTBP2, NGF, MAS1, TCF3, LHX4, ZNF319, POU2F1, CXCL8, NDN, ANKRD17, CD74, LIN28B, ZNF536, ACTB, DBP, PTCH1, USP18, GSK3A, GRM3, RCN3, SEC63, PRKCD, IGF1R, ZSCAN18, PAX8, AIM2, VANGL1, RASSF5, ORAI1, ESR2, ROCK2, KIF22, NONO, NMNAT1, SENP3, ZAP70, HINFP, SRSF2, RBL1, CBL, UBA3, TNFSF12, FDFT1, SRD5A2, ZFP91, BCL6, KIT, RBCK1, NFIC, OPA1, SCGB1A1, KITLG, ZC3H12A, CREB3L3, SLC2A2, CDKN2A, HIPK2, IL5, ROR2, GADD45A, IFNA4, NAE1, RPS15, NFIB, TGM2, INHA, MATK, SENP2, TXNDC17, CHUK, MTF1, PRKCG, ITIH1, HLA-A, GRIN1, KRAS, PIK3R1, ALKBH5, GAPDH, NAP1L1, ENHO, PC, PTPRN2, SLC30A5, IL12A, C5, HAVCR2, POLR2M, CIITA, ZC3H18, ATF4, SERPINB2, TCL1A, CD40, WWOX, AKIRIN2, APOE, AVPR1A, PPP2R1A, METTL3, CAND1, HMOX1, MAP3K14, ACO1, TIMELESS, FGF7, DPY30, PLA2G2A, PAX6, APC, GAB3, CDKN2C, MGP, FBXL8, APOB, CHD8, RGS10, OR10J5, NR0B1, ARID1A, RGS4, PSMB8, HRAS, CERK, EZH2, DDIT4, DUSP1, SNAP23, CMTM3, TXN, TNFSF4, NRAS, CLPB, CBX5, GON4L, RB1, HIF1A, FOSL2, CUEDC2, YBX3, H2AX, SF1, SERPINF1, RAD51, SGPP2, RNASEH2A, MAP2K3, TRIM38, AKR1C3, ADCY6, CFB, CRH, TXNIP, EIF3F, SCAF8, ELOVL5, IRF5, PCLAF, KLF15, PCBP3, HGF, AK1, MRPL35, TP73, SUPT5H, IRF9, MAGEA11, GPR15LG, GRSF1, MFN1, S100A8, MBTPS1, SMARCA4, BATF, UBAP1, FFAR1, TIMP1, CASR, DICER1, NSUN6, IRF3, TRPS1, CISH, ZMYND8, SPTBN4, ATXN7, DERL2, FADD, CLU, NR0B2, PRMT1, SERPINE1, NR5A1, LARP1, SLC12A3, CSF1, RAF1, FGF10, VASN, NFAT5, CCR1, EGFR, LLGL2, CASP8, AHR, PTGER4, SGPL1, PDE4A, HMGA2, PRRT2, EIF4E, CD38, PGAM5, BTNL2, BID, ENPP1, KDM1A, HSD17B13, F13B, SMARCE1, RAB7A, USP8, CTNNB1, GSTO1, PRKAG3, ZNF277, MSTN, KRT19, IRF4, NRIP1, CLUH, GAA, KLF1, SIRT1, PRKN, TRA2B, ILK, USP47, UCP2, PAX3, CHLSN, EP300, UBE2O, IL1A, SSTR2, DAZ2, IL7, CHD4, PARP9, SFRP1, BMI1, BARD1, TNFRSF8, YY1, RIPK1, ESRRA, SAA2, EN2, DENR, FAAH, ZNF24, PICK1, RXRG, GLUD1, QKI, PTPN22, GNRH2, SAR1B, CREBBP, IL4, SMOC2, FBXL6, MORF4L1, NR1D1, HDAC2, KAT5, IL10, PCBP2, OVOL1, ACKR2, IDH1, TSC2, CD5L, NOSTRIN, PLIN1, LAMTOR1, SLC5A8, SLC27A2, LRP1B, VHL, ELAC2, CDC6, GPD1, SPTBN1, MYC, GATA3, TLR3, FKBP4, PPARA, SCAP, ACOD1, SOX2, IL4R, CXCL10, PTBP1, HOXC8, TRIB3, RC3H2, CYP27A1, BMPR1A, HSPB8, FAT1, DMTF1, USF1, CIZ1, NFE2L1, UBQLN2, SEMA7A, UPP1, GIP, RNF139, LIPA, TCOF1, POSTN, ELOA, CSNK1D, RASSF1, CETP, FEN1, CNOT7, IL1B, AMHR2, TRAF2, TRIM72, HERC2, SOST, NAMPT, ZNF202, THSD4, LIPE, IL23A, TRIM13, JAG1, MTARC2, LEF1, DLX3, CX3CR1, TFEB, TNFSF13B, MOG, CEBPB, BLNK, TGFA, PTPN1, GATA1, IL13, NPC1, RELA, SUPT20H, IRGM, LRPPRC, NFU1, DOCK8, TNFSF8, EPAS1, EPRS1, NFE2, EIF4A3, KAT2B, IL12B, LEPR, SIRT6, UHRF1, NOS2, RRM2, TNFRSF9, GNRHR, DYRK1B, NSD1, MC4R, OSTM1, TREX1, EGR2, ESRRG, NFKB2, CARM1, ITIH2, SMARCAL1, GLI2, BTC, LILRB4, SLC39A14, SASH1, COMMD3, SMO, LRP5, EAPP, SP3, SMARCA5, GTF3A, TCF12, CCNA2, FHIT, SFN, COL4A3, WT1, TNFRSF21, NPC2, E2F8, MIA, CREB5, S100A9, APOC3, ZC3H12C, XYLT2, ARL4D, SOCS2, TRAPPC1, MDK, ASGR1, PFKFB3, RUNX1, RECK, C1QA, WBP2, EGFL7, ERCC2, TP63, C3, TLR7, NCOR2, NR3C2, SPZ1, SSB, CD14, DDB2, TNFSF10, MAPT, FERMT2, JAK1, PIK3CG, IRAK4, NFYC, E2F7, B4GALT5, INTS13, SIGIRR, USP19, HSPA8, REV1, BMPR2, RPSA, B2M, PAX4, USP29, FAM120A, NTRK2, ZNF106, EEF1A1, SPTLC2, IL3, CASP3, CBX1, KDM6A, ANGPTL4, CA2, DLX5, CDK9, SLPI, RBM14, S100A4, ROR1, NRXN1, SLC7A5, CUL3, SERPINA1, PRMT5, SREBF2, CNOT12, TLE3, IKBKG, EFNA2, IKZF1, FBXO42, IL17RA, THBS1, FSHB, ZC3H11A, EBF4, ADAMTS12, IL31RA, RASSF6, SLC22A3, AR, NCOA3, AAMDC, BEX2, PRKAR1A, TLX1, CDC73, NSG1, ADAM12, SOX3, STX3, LMNB1, ACACB, TLR9, E2F5, SPRING1, CASP1, GSDMD, CCL5, TRDN, PSPH, PLA2R1, ADORA2B, RPL13A, FURIN, PHF8, G3BP2, TPH1, MYO1B, LYL1, ZNF768, RCAN1, MYF6, NOX1, PSMB9, SCARB1, CYP27B1, RBL2, NFATC4, HCK, NFATC2, LPCAT3, YBX1, AKT1, HTT, CDKN1A, PTGS2, SOAT1, IL1RN, PTGER2, IGHMBP2, HNRNPA2B1, SETBP1, SMAD4, NR1H3, ME1, ALDH2, JAK2, MALT1, CLEC4G, PRSS8, ZBTB22, ARL6IP1, TOX, BAG3, IFNA1, VIRMA, PEX5, ACACA, RELB, GLI3, SELPLG, IKZF3, ACOX1, NR1I3, FCGRT, NR5A2, ITGB1, SMARCA2, IFNAR1, EMX1, MAP2K7, PARP1, SUMO3, LCP2, TET2, KCNE3, ASH1L, ZFHX3, UGDH, NRG1, CTF1, LDB1, ZBTB17, PNPLA2, PLAUR, GYS2, BRD7, PEBP1, CLEC11A, FZD6, RGCC, PPP2CA, RBFOX2, POR, MIEF2, LATS1, P2RX1, CRTC1, HYAL1, ANGPT2, GNRH1, HEY2, CXCR4, CDK8, LHCGR, FBXW7, FABP4, TGFBR2, FUBP1, ATP2A2, ID2, TEAD1, SIAH1, TMEM106C, KEAP1, TGFB1, SETD7, PMP22, EGF, RARRES2, ICOS, TRIM28, KAT2A, GTF2H2, ERBB2, TELO2, SIDT2, KDM3A, ELOVL3, ST8SIA1, IRF1, ALDH1A1, NPY, SH2B3, NFKBIB, SFTPC, E2F6, RNASEH2B, XBP1, EIF3J, IL2RG, TFE3, CBFB, CKAP2L, TET3, MYO5A, SULT1E1, HDAC9, SLC29A1, CSNK2A1, PPP1R13B, GNB1L, EIF4G1, KPNB1, PRKCA, SIRT7, TRIM41, TRPV4, IL33, PLCG2, MAP2K5, ITPR2, BTK, IL10RA, NLRX1, KDM4C, PEMT, TRIM31, IDH2, ADCYAP1, MSX2, MMP12, TNFRSF13C, NR2F2, ATP7A, ITGAV, OSTF1, RHEB, STAU1, TRIM26, CYP2J2, PLCB1, PIMREG, DCAF1, IRF6, NFKB1, TBX21, SAMD8, RIGI, GATA4, PSME3, ARID3B, PPP2R5A, ZSCAN25, ELAVL1, LHX2, BNIP3L, DYNC1H1, PPP1CB, LRP1, CD80, ACSS2, OSMR, IFNL1, IL12RB2, ALDH3A1, ITK, OSM, FEZF1, GDNF, VIM, PHACTR1, SEC23A, CAVIN1, TNFRSF11B, GNAS, ASCL1, RAP1GDS1, EPO, RAC2, COL18A1, TFDP2, IFI16, ABL2, ATIC, MED13, KLF6, IDO1, ADH1B, TEAD4, NSD2, FABP2, MED1, CDC42, FCGR2B, OGDH, TSC22D3, TOP2B, TRIM37, EZR, ATF3, UHRF2, ANGPTL7, ZHX2, SYVN1, FOSL1, ADAM10, MGLL, AXIN1, PEX19, PITHD1, SP7, ASH2L, SNRPB, LIFR, CDK6, RBBP4, GATAD2A, KPNA1, SNTB1, ZBED6, TINCR, ZMPSTE24, ERRFI1, C1QL1, PROS1, DDX25, IFNG, DLL4, VAMP1, RBBP7, RRAS2
Column: 262_2025_4033_MOESM6_ESM.xlsx-upstream_pval-Unnamed_0

Genes (260): TRADD, MPO, UBA2, C19orf33, H4C6, HDAC6, MRPL35, RPLP0, PSMB8, ALAD, PI16, PEPD, BORCS8, PF4V1, POR, SETSIP, LMAN1, WDR44, NPM1, PSMB10, FAR1, MGP, RPS3, GRPEL1, FLNB, PSME1, TKFC, RBP4, MRC1, PCCB, LMNA, DTX3L, ARFGAP1, PSMA4, RAPGEF2, EFNB1, IRAK3, STAT3, GSTZ1, NLRC5, DCPS, TLN2, HM13, PTGR1, IDE, HSP90AA1, EEF1G, PPP1R12C, GMPS, EEF2, NAMPT, CD274, VPS35, GPT, SNCA, PSMA2, SEL1L, PGM3, FKBP5, PLXNB3, ST3GAL6, FNDC3A, MYLK, EEF1D, AKAP13, TAPBP, SH3BGRL2, IFI35, FMR1, INPP5B, SH3BGRL, SPTB, MTHFD1, SPTLC2, ACAD8, ADH4, ANTXR1, TGFB2, PSMB2, ABAT, DNAJC7, RALB, PECAM1, CASP4, TMT1A, RPLP2, NFATC1, HSP90AB1, PSMA5, SHFL, ADSL, HNRNPU, CHMP1B, PHKA2, PSMA7, PCCA, SNTB1, APOL3, RMDN3, HPSE, USP4, PSMB4, MAP3K5, FBXL20, MBLAC2, MYO18A, CST3, ABRAXAS2, ACACA, PDIA6, MCUR1, NUDC, PLCB4, FYB1, CAPRIN1, PSMB1, ANG, THOP1, TSC22D4, ALDOB, PKHD1L1, PPP1R3E, HNRNPD, CDK2, PSMB7, ATP6V1F, AIDA, COQ9, WARS1, FASN, PABPC4, PTK2B, SDF2L1, OPLAH, CDHR2, ADAM9, RALBP1, BDNF, KIF13B, AHCYL1, CTSB, VAC14, ALDH1L1, COMP, VTA1, DDT, PAPSS2, HDHD3, ILF3, REPS2, TRMT10C, STAT2, LARS1, TNS1, CTSD, CFHR4, SERPINH1, GUSB, NUCLEOLIN, SRSF5, SLC25A15, PTX3, GLUL, PSMA6, S100A4, HAL, RAB3D, CTTN, CPS1, MPL, WDR37, DDX39B, TTR, STAT1, GGT1, SORD, ANPEP, RDH14, PTK7, PSMB3, ALDOC, LILRA3, EFHD2, HSPH1, PCK2, ATXN10, PSME2, ASL, TSPAN15, CHMP1A, HYI, API5, RNASE4, YWHAH, WIPF1, PCYT2, TRAP1, TIMP1, FAH, JCAD, NMI, FKBP4, UGGT1, PSMA1, GNB1, DNAJA1, APCS, OSBP, GFM1, SDC4, ASAH1, PTPA, GOLPH3L, BCAT1, DNPEP, ACAT1, CBLN2, SNX1, TCOF1, CCN2, TG, RNF213, MCTP2, PSMB9, LGALS1, PLXDC1, HSPA4L, CLDN5, TOR1AIP1, ACSL1, DMTN, ALDH9A1, TAP1, SLC4A2, DCXR, ILF2, RPS20, RRBP1, GNAI1, ARHGAP4, PSMA3, RAP1B, MKRN1, PLEKHF2, PARP9, DBNL, CISD1, SAR1B, CACYBP, CD9, FTCD, FAM3C, BHMT, DCAF8, NASP, UGP2, LPCAT1, HSDL2, C1QTNF3, MAPRE1
Column: 262_2025_4033_MOESM7_ESM.xlsx-TOL_vs_AC-Gene_Symbol

Genes (316): CETP, COQ9, ALDH18A1, ARFGAP1, CLU, CDK2, CPS1, PON3, GLUL, EIF3E, PPT1, KIT, EPB42, PLOD2, ALAD, GOLGB1, CD274, EIF3F, ACAT1, PLA2G4A, AGPAT3, ACSL1, NCAM1, SDF2L1, SERPIND1, RPS10, EIF3L, TIMP1, STAT2, G3BP1, YWHAH, LMAN2, ARIH1, MAOB, APOA2, EPB41, JCAD, TPP1, HSP90AA1, NTM, CTSB, CILP, CERT1, PGLYRP2, CCDC126, RPS8, CDH23, FAP, POSTN, MUC20, FAH, SPTA1, PSME2, DAPP1, BHMT, FLNB, NFATC1, AFM, SELENOP, ITIH1, FKBP5, RPLP2, EEF1D, TGFB2, RPS14, CAMSAP1, DNAJA1, EIF3B, OGN, APOA5, GRPEL1, KLKB1, HSPH1, SEL1L, ANTXR2, GLA, FGA, EFNB1, TMED7, RPSA2, UFSP2, RAB27A, APOA1, BCHE, STAT1, HEG1, CAPRIN1, LCAT, EEF1G, EIF3A, ADD2, PEX3, PON1, SQSTM1, F10, EIF3M, TAP1, SLC2A1, EIF3D, ITIH2, ASAH1, SPP2, EEF1B2, SHFL, MTHFD1L, DMTN, B4GAT1, C8A, PROC, PEBP1, CISD1, RNF11, TRAP1, PROZ, TRMT10C, RPS20, MAT2A, RAP1B, NUCLEOLIN, MPL, API5, PEPD, IGFBP3, SLC4A1, HSP90AB1, PPP1CB, RPL32, WARS1, IGFBP5, TUT7, PLXDC1, RNF213, PSME1, LGALS8, TM9SF4, CERS2, ALDH1L1, CLDN5, ALB, ASL, GSTZ1, CBLN2, ETF1, SRPRB, SURF4, VTN, CRTAC1, EHHADH, DTX3L, ACACA, C1S, SLC4A2, BAG2, ACOT7, SPR, ATAD1, INPP5B, GOSR2, LRRFIP1, EIF3I, SCP2, PCDH9, AHSG, MGAT5, HSDL2, ADAM9, AHCYL1, SKIC2, EIF3H, ANTXR1, CLPP, RPS23, RPLP0, HDAC6, PCOLCE, RPS26, NFU1, TTR, DNAJC7, ALDH9A1, FBXL20, RPS3A, VDAC1, BCL2L13, LMNA, NLRC5, SNTB1, JAK3, FNDC3A, GPT, PPP1R3E, TAPBP, MYCT1, ATP6V1F, CPN2, SORT1, F7, RPS16, ACBD3, NRDC, C3, EPRS1, PDIA6, LMAN1, LPCAT1, DCXR, FMR1, FAR1, PAM, FER, TLN2, F9, NRXN1, TOR1AIP1, CHST3, POR, PLCB4, RBP4, ANK1, SDC4, EEF2, OGFRL1, FAM3C, LGALS1, GFM1, CD9, CDH13, IDS, MTTP, EIF5B, RPS3, CPB2, ANGPTL6, CNDP1, MCUR1, CST3, PLCB3, PKHD1L1, SEPTIN11, ALDOB, SPTB, PROS1, HSPA4L, PTPRS, DPT, COPE, RNASE4, CD244, ASAP2, ERGIC3, APCS, USO1, RAB34, B3GALNT1, FKBP4, RPLP1, NAPA, APOM, C1orf56, ST3GAL6, CASP4, CTSF, TMEM87A, PCCB, IGFALS, HM13, MRPL27, IRAK3, LUM, RRBP1, NAMPT, MAPK14, KIF13B, PEAR1, HABP2, SERPINA10, LIPC, SERBP1, ADGRG2, APOA4, STOM, TMEM70, SPTLC2, ITGB1BP2, PSMA4, TNS1, GPLD1, CLSTN1, COMP, PITPNC1, COLEC10, CALU, RAB18, ADSL, MASP1, RGS18, LILRA3, ADAMTS8, HPR, PSMB8, STAMBP, PTK7, PARP9, C4BPA, MGP, PI16, BTD, EIF3CL, PCCA, RPS6, CHL1, MSLN, LARS1, HGFAC, DDT, RPS2
Column: 262_2025_4033_MOESM7_ESM.xlsx-TOL_vs_BC-Gene_Symbol

Paper: PMC12049347
